Paper: PMC10083720
Gene lists read by software from the paper's tables and supplementary files (Rummagene). Names were converted to human gene symbols, whatever the organism studied; row order is not kept.

Column: Table1.XLSX-Sheet1-Supplementary_table_1_Differentially_expressed_genes
Caption: Click here for additional data file
Genes (1315): AAGAB AARS1 AASDHPPT ABAT ABCF1 ABHD5 ABL1 ABTB3 ACAA1 ACADM ACLY ACOT13 ACOX1 ACTR1A ACTR3 ACVR1 ADAM10 ADAMTSL4 ADIPOR2 ADK ADPRH ADPRM ADSS2 AEBP2 AFG3L2 AFTPH AGBL5 AGFG1 AHCYL1 AHNAK AIM2 AKAP11 AKNA ALDH2 ANAPC1 ANKDD1A ANKFY1 ANKRD10 ANKRD13A ANKRD37 ANKRD46 ANKRD49 ANKS1A ANPEP ANTXR2 ANXA11 ANXA5 AP1B1 AP3S1 APAF1 APBB1IP APH1B APOM ARAP1 ARAP2 ARCN1 ARHGAP21 ARHGAP9 ARHGEF3 ARHGEF6 ARIH2 ARL17B ARL6IP6 ARMCX3 ARPC1A ARPC5L ARRB1 ARRDC4 ASB7 ASH2L ASPHD2 ATE1 ATF6 ATG12 ATG14 ATG16L1 ATG4A ATG4C ATL3 ATM ATP13A1 ATP1B1 ATP5MK ATP6V0E2 ATP6V1A ATP6V1B2 ATP6V1D ATP6V1F ATXN1L ATXN2 AZI2 BAG3 BAG4 BAG5 BANP BAZ1A BAZ2B BBC3 BCL11A BCL2L11 BCL2L2 BCL6 BECN1 BET1 BEX4 BICD2 BICRAL BIN3 BKGD BLCAP BLTP3A BLTP3B BMF BMP2K BPI BPNT2 BRF2 BRIX1 BRK1 BRMS1 BRPF1 BRSK1 BSCL2 BSDC1 BTBD10 BTG1 BTK BUD31 C16orf86 C18orf21 C19orf53 C1GALT1C1 C1orf174 C1orf52 C2CD2L C2orf42 C3AR1 C3orf38 C6orf136 C8orf33 C8orf76 C9orf78 CA4 CALR CAMLG CAND1 CAPZA1 CAPZB CARD16 CARD19 CARHSP1 CASP8 CASZ1 CBARP CBLB CBLL1 CBX1 CBX6 CCDC112 CCDC174 CCDC6 CCDC69 CCDC86 CCDC92 CCDC97 CCL8 CCNG1 CCNYL1 CCPG1 CCR1 CCRL2 CD52 CD55 CD63 CD7 CD74 CD79A CD84 CD93 CDC40 CDC42EP2 CDC42EP4 CDC42SE2 CDCA4 CDK13 CDK2AP2 CDKN2D CDR2 CEMIP2 CENATAC CEP170 CEP95 CEPT1 CERS6 CHIC2 CHM CHMP1B CHMP2A CHMP4B CHMP5 CHORDC1 CHPT1 CHRAC1 CHRNB1 CHTOP CIRBP CIRSR CKAP5 CKS2 CLASP2 CLASRP CLCF1 CLCN3 CLCN6 CLDN23 CLDND2 CLEC2B CLEC4E CLP1 CMC1 CMKLR2 CMTM4 CMTM6 CMTR2 CNNM3 CNOT2 CNOT7 CNTRL COA3 COG3 COG6 COIL COMMD10 COMMD2 COPB2 COPRS COPS4 COPS5 COPS6 COPZ1 COQ2 COTL1 COX19 COX20 COX6C COX7A2 COXFA4 CPD CPNE8 CPSF2 CPT1A CPVL CREBZF CRIPT CRYBB2 CSNK1E CSRNP2 CSTF2 CSTF3 CTDNEP1 CTNNBIP1 CTNND1 CWC15 CWC27 CX3CR1 CXCL1 CXCL2 CXXC1 CXXC5 CYB561 CYB5B CYBB CYC1 CYFIP1 CYSLTR1 CYSTM1 CYTIP DAD1 DBP DBT DCAF12 DCAF7 DCP2 DCTN3 DDA1 DDAH2 DDIAS DDX10 DDX19B DDX28 DDX52 DDX59 DDX60 DDX60L DEDD DELE1 DENND1B DENND4A DGCR2 DGCR6 DGCR6L DHFR2 DHRS3 DHX36 DHX40 DIMT1 DLAT DLEU7 DNAJA1 DNAJA3 DNAJC3 DOCK10 DOCK8 DPM3 DPY30 DPYD DSTYK DUS1L DUSP12 DUSP19 DUSP2 DYM DYNLL1 DYNLL2 DYNLT1 DYRK2 E2F2 EAPP EBP ECE1 ECHDC1 ECHS1 EGR1 EGR2 EGR3 EIF2AK1 EIF2S1 EIF3D EIF3F EIF3I EIF4A3 EIF4EBP2 EIF4G2 EIF4G3 EIF6 ELF2 ELF4 ELK1 ELK4 ELOA EMC6 EP400 EPG5 EPSTI1 ERGIC2 ERGIC3 ERICH1 ETNK1 ETS2 EVL EXOSC3 FAF1 FAHD1 FAM107B FAM110A FAM111A FAM117B FAM131A FAM168B FAM170B FAM174A FAM209B FAM43A FAM76B FAR1 FAR2 FASTKD5 FBP1 FBXL12 FBXL15 FBXO33 FBXO7 FBXO8 FBXW7 FCGR1A FCN1 FEM1B FERRY3 FGD3 FGL2 FHIP2A FKBP5 FLVCR2 FNDC3A FNIP1 FNTB FOXN3 FOXP4 FPR2 FRAT2 FRG1 FTH1 FUT4 FXYD5 FYCO1 FZD2 G3BP1 GALNT3 GAPT GAPVD1 GART GAS7 GCA GCHFR GDAP2 GDE1 GGA2 GID8 GIGYF2 GIMAP1 GIMAP4 GIMAP5 GIMAP6 GIMAP7 GIMAP8 GK GLB1 GLCE GLE1 GLIPR1 GMCL1 GMEB2 GMPPA GMPS GNAI3 GNE GNG2 GOLGA8B GOLIM4 GOLPH3 GON7 GORAB GPHRB GPN2 GPR132 GPR141 GPR18 GPRIN3 GPX7 GRK6 GRPEL1 GRWD1 GSTT1 GTF2E1 GTF3C2 GYPC H3-3B HAVCR2 HCCS HCFC1R1 HCK HDIP1 HEBP1 HECTD4 HELZ2 HERC3 HERC4 HERC6 HHEX HK3 HLA-A HLA-DMA HLA-DPA1 HLA-DPB1 HLA-DQB1 HMBOX1 HMG20B HMGXB4 HNRNPM HPS5 HPS6 HPSE HSBP1 HSPA1A HSPD1 HSPH1 ICA1 ID1 IDH1 IDH3B IDS IER5 IER5L IFI16 IFI27L2 IFI44 IFI44L IFIH1 IFIT1 IFIT2 IFNAR1 IFNAR2 IFT52 IK IKZF5 IL12RB1 IL15 IL1B IL1RN ING1 ING2 ING3 INO80C INTS12 INTS3 INTS6 INTS9 IREB2 IRF2 IRF9 IRS2 ISCU ISG15 ITCH ITGAE ITGAV ITGB2 ITPK1 ITPKB JAK2 JARID2 JUP KANSL2 KBTBD4 KCNJ2 KCTD2 KCTD6 KDM2B KDM3A KDM3B KDM5B KDSR KIAA0319L KIDINS220 KIF22 KIF23 KIF3B KLF10 KLF11 KLF9 KLHL18 KLHL22 KLHL36 KLHL6 KMT2E KMT5A KPNA2 KRAS KRT10 KTI12 KXD1 L1TD1 L3MBTL3 LACC1 LACTB LACTB2 LAMTOR4 LARP1 LAT2 LCMT2 LEMD3 LEPROTL1 LETMD1 LFNG LGTN LHFPL2 LIN54 LIN7C LIPT1 LLPH LMNA LMNB1 LMO2 LMTK2 LPP LPXN LRG1 LRPAP1 LRRC42 LRRC57 LSM14A LSM4 LYAR LYRM1 LYSET LYSMD2 M6PR MAD2L1BP MAD2L2 MAN1A1 MAN2A2 MANEA MANF MAP2K1 MAP2K4 MAP3K7 MAP4K5 MAP7D1 MAPK1 MAPK1IP1L MAPK3 MARCKSL1 MARF1 MAT2A MBIP MCTP1 MED10 MED13L MED20 MEF2A MEF2C MEI1 METTL13 MFSD1 MGA MGAT2 MGST2 MIDN MIEF1 MIF MKLN1 MKNK1 MKRN1 MLEC MLST8 MLYCD MMADHC MME MMUT MNDA MOB1A MOB3C MOB4 MORC2 MPHOSPH8 MPLKIP MPO MRFAP1 MRGBP MRM3 MRPL11 MRPL22 MRPL44 MRPL45 MRPL50 MRPS10 MRPS15 MRPS18C MRPS22 MRPS24 MRPS28 MRPS30 MRPS31 MRTFA MS4A4A MS4A7 MSRA MT1E MT1G MTCH1 MTCL2 MTERF3 MTREX MX1 MX2 MYB MYC MYO18A MYOF NAA10 NABP1 NACC2 NADK NAGK NAPB NARF NARS1 NAXE NCBP1 NCKAP5L NCOA7 NDUFA10 NDUFA2 NDUFAF1 NDUFAF5 NDUFS3 NEBL NECAP1 NECAP2 NENF NET1 NETO2 NEXN NFE2L1 NFE2L2 NFKB1 NGDN NIFK NLK NLRC4 NLRP12 NME1-NME2 NME4 NOL12 NOLC1 NOTCH2 NR2C2 NR4A1 NR4A2 NR4A3 NRBF2 NRIP1 NRM NSFL1C NSL1 NTAN1 NTPCR NUAK2 NUDT1 NUDT7 NUDT9 NUFIP2 NUP160 OAS1 OAS2 OAS3 OGFRL1 OLIG1 OMA1 OPN3 OSBPL11 OSGIN1 OSTF1 OTUD1 OTULIN P2RX4 P2RY2 PADI4 PAQR7 PARP1 PARP3 PARP4 PARP6 PATE2 PATL1 PBRM1 PCBD1 PCID2 PCK2 PCMT1 PCNA PCNP PDCD4 PDE4B PDK3 PDRG1 PDXDC1 PEBP1 PFDN1 PGK1 PGM1 PGM2 PGRMC1 PHACTR2 PHF1 PHF13 PIGF PIK3IP1 PIN1 PIP5K1C PISD PITHD1 PIWIL4 PLA2G7 PLCG2 PLCXD1 PLD1 PLEKHF2 PLEKHO1 PLK3 PLPP6 PLRG1 PLSCR1 PLXDC2 PLXNC1 PMM2 PMPCB PNISR PNPLA8 POC5 POGLUT1 POLE3 POLG POLR1D POLR2C POLR2I POLR2J POLR3A POLR3B POM121C POTEF PPIA PPP1R10 PPP1R14B PPP1R16B PPP1R2 PPP2R1A PPP2R5C PPP3CA PPP3CC PPP4C PPP4R3B PPTC7 PRDM1 PRDX4 PREP PREPL PRICKLE4 PRKAB1 PRKAR1A PRKCB PRKRA PRMT2IP PRORP PRPF31 PRR14 PRRC2C PSD4 PSMA5 PSMA7 PSMB1 PSMB6 PSMC1 PSMD2 PSMD4 PSMD8 PSMD9 PTBP2 PTBP3 PTEN PTGES PTGS2 PTPMT1 PTPN11 PTPRA PTPRC PTPRE PXYLP1 PYCR2 PYM1 RAB10 RAB11FIP2 RAB12 RAB34 RAB9A RABGGTB RAD21 RAD23B RANGAP1 RAPGEF1 RAX2 RBBP6 RBBP8 RBM14 RBM15 RBM17 RBM18 RBM3 RBM41 RBM47 RBMX2 RBX1 RCE1 RCHY1 RCVRN REC8 RELB RFLNB RFX1 RGPD5 RGS18 RHBDD1 RHOB RHOU RIC8B RIGI RIMOC1 RIN2 RIOK3 RIOX1 RLF RMC1 RMDN3 RMI1 RMND5A RNASEH1 RNASEL RNF10 RNF123 RNF125 RNF135 RNF138 RNF141 RNF149 RNF20 RNF34 RNF7 RO60 ROCK1 RP2 RP9 RPE RPF1 RPL17 RPL22 RPL3 RPL37A RPP25L RPS17 RPS18 RPS19BP1 RPS21 RPS3 RPS6KB2 RPS6KC1 RPSA RRAGB RRAGD RRP36 RRP7A RSL1D1 RSL24D1 RTN1 RUNX3 RUSC2 RWDD1 SACM1L SAE1 SAFB2 SAMD8 SAMD9 SAMD9L SAP30 SAP30L SAR1B SAT2 SCAMP1 SCIMP SCML1 SCOC SCRN1 SCYL3 SDF2L1 SEC11C SEC14L1 SEC16A SEC22B SEC22C SEC61G SEC62 SEC63 SELENOO SELENOW SEMA4B SEMA4D SERINC3 SERPINB2 SERPINB8 SERTAD2 SERTAD3 SETD1B SETD9 SF1 SF3A2 SF3A3 SF3B2 SFT2D1 SFTPD SGMS2 SH3BP4 SHCBP1 SHLD2 SHPK SIGLEC9 SIK1 SIL1 SIMC1 SIRT1 SKAP2 SKP1 SLC10A3 SLC11A2 SLC15A4 SLC16A3 SLC16A5 SLC16A6 SLC19A1 SLC23A2 SLC25A14 SLC25A25 SLC25A36 SLC25A43 SLC26A11 SLC2A1 SLC2A8 SLC30A1 SLC30A5 SLC35A2 SLC35A3 SLC35B1 SLC35B3 SLC35C1 SLC35D2 SLC35E3 SLC39A3 SLC66A3 SLC67A1 SLC71A1 SLC75A1 SLC9A8 SLITRK4 SLX1B SMAD6 SMAD7 SMARCA2 SMARCAL1 SMARCD1 SMARCD3 SMDT1 SMIM12 SMIM14 SMIM3 SNAPC2 SNAPIN SNN SNRNP25 SNRNP40 SNRPC SNTB1 SNX19 SNX8 SOD1 SORT1 SP100 SP3 SPAG7 SPATA6 SPATA7 SPCS2 SPCS3 SPECC1 SPEN SPHK2 SPOP SPPL2A SPTSSA SRSF7 SRSF8 SS18L1 SSR4 ST13 ST6GAL1 ST6GALNAC6 STAM2 STARD7 STAT2 STAT6 STAU1 STAU2 STEAP3 STK24 STK3 STK38 STN1 STRN STT3A STX7 STXBP5 SUPT4H1 SYF2 SYPL1 TACC3 TADA2B TAF6L TAOK1 TAP1 TAPBPL TARDBP TASL TATDN2 TBC1D23 TBC1D24 TBC1D9 TBCC TBK1 TCEA2 TCEAL3 TCEAL4 TCF12 TCF7L2 TCN2 TCP11L2 TDP1 TECPR1 TENT5A TERF2 TFAM TFCP2 TFDP1 TFPT TGFBI TGM2 THAP12 THOC5 THUMPD2 TIAM2 TIMM22 TIMM29 TIMM9 TIPE2 TLE4 TLR4 TLR5 TLR7 TM2D2 TM7SF3 TMC6 TMCO1 TMED10 TMEM11 TMEM127 TMEM128 TMEM131 TMEM160 TMEM165 TMEM167B TMEM176B TMEM216 TMEM250 TMEM268 TMEM33 TMEM39B TMEM41B TMEM50A TMEM79 TMEM97 TNFAIP6 TNFRSF8 TOMM40L TOMM5 TOP1MT TRANK1 TRAPPC12 TRAPPC5 TRAPPC6A TRAPPC6B TRIAP1 TRIB3 TRIM22 TRIM4 TRIM5 TRIM8 TRMT1L TSPAN17 TSPAN3 TSSC4 TTC32 TTC5 TTC9C TTLL12 TUBB TUBB6 TUT7 TWF1 TXLNA TXNDC11 U2AF1L4 U2AF2 UBA1 UBA3 UBA52 UBALD2 UBAP2L UBE2D2 UBE2E3 UBE2G1 UBE2J1 UBE2K UBE2L3 UBE4A UBL4A UBR3 UBXN2A UEVLD UFC1 UIMC1 UNC119 UNC13D UPF2 UPK3BL1 UQCRFS1 USO1 USP10 USP15 USP30 USP39 USP5 USPL1 UTP14C UTP6 VAMP1 VAMP5 VAPA VAT1 VAV3 VCAN VCF1 VCPKMT VEGFB VMP1 VNN2 VPS26C VPS35 VPS37A VPS37C VPS41 VPS50 VRK3 VSIG4 VSIR WARS1 WARS2 WASF2 WBP11 WDFY1 WDR12 WDR37 WDR83OS WIPF1 WIPI1 WRNIP1 WSB1 XAB2 XBP1 XPC XPO1 XPR1 XYLT1 YIPF4 YIPF6 YME1L1 YOD1 YTHDF1 YWHAG ZBED4 ZBTB22 ZBTB33 ZBTB34 ZBTB7B ZC2HC1A ZC3H15 ZC3H4 ZC3H7A ZDHHC1 ZDHHC6 ZFAND1 ZFAND2A ZFAND2B ZFAND5 ZFP36L2 ZFP91 ZMPSTE24 ZMYM2 ZMYM5 ZMYM6 ZNF106 ZNF136 ZNF146 ZNF211 ZNF219 ZNF24 ZNF274 ZNF277 ZNF280D ZNF296 ZNF317 ZNF324 ZNF34 ZNF358 ZNF362 ZNF395 ZNF467 ZNF548 ZNF580 ZNF581 ZNF593 ZNF598 ZNF609 ZNF672 ZNF687 ZNF787 ZNF800 ZNF93 ZSWIM1 ZSWIM8
